Paper: PMC9394076
Source: Rummagene, which extracts columns of genes from supplementary tables. Genes are given as human symbols even where the study used another organism, and not in the table's order.

Column: 13059_2022_2746_MOESM4_ESM.xlsx-deseq_byTranscript_tot-Unnamed_1
Caption: Magnetic Oligo-dT Beads. Poly(A+) RNA was partially degraded by incubating in Fragmentation Buffer at 9**4**  Additional file 4: Table S3. RNA-seq. Transcript-Based Analysis
Genes (63): ADAM15 E2F4 REXO2 TPRA1 BSG IFTAP SON EIF4A1 RAB7A ASNS STX1A ETV7 SBDS SLC6A14 EIF3J MVK PCYT2 PSMB10 CAST SPAG4 HAUS7 RPS11 NUMB USP4 DERA CD59 CARD14 RAE1 ANKZF1 ZNF584 TLE5 FDFT1 MAP2K5 ING4 ARF5 HERPUD1 LMAN2 ATP5PO NAXE CDK20 DKC1 DPAGT1 HHEX THBS3 KHSRP RBM28 HMGCL HEXB CCDC47 FBXO24 RNF114 SMARCA2 CRKL HLA-B ATP1B3 TYK2 TRAPPC9 PLXNB2 WAS RAC3 MAP3K4 NT5DC2 P2RX4

Column: 13059_2022_2746_MOESM4_ESM.xlsx-deseq_byTranscript_pol-Unnamed_1
Caption: Magnetic Oligo-dT Beads. Poly(A+) RNA was partially degraded by incubating in Fragmentation Buffer at 9**4**  Additional file 4: Table S3. RNA-seq. Transcript-Based Analysis
Genes (5): CASP7 THOP1 EIF4A1 RPS11 DKC1

Column: 13059_2022_2746_MOESM2_ESM.xlsx-Table-Unnamed_4; 13059_2022_2746_MOESM6_ESM.xlsx-Rip-Seq-symbol
Caption: reaction. In fact, 114/701 of the immunoprecipitated transcripts are included in the list of 41**2**  Additional file 2: Table S1. RIP-seq transcripts correspondences
Genes (387): HIC2 PAGR1 MICAL1 PGAP3 UBE2H ANP32E ARL4C GFOD1 NADSYN1 DNASE1 PARN CTSD MAN1B1 AFDN PHF19 PLEKHG3 MAPT IVNS1ABP MYADM ATF2 SPC24 SPOCK2 CCDC9 PRR14L FASTKD4 KTN1 RNF121 SEL1L3 HIF1AN TMEM164 LARS1 RPLP2 LRP8 KRT8 TLE3 GPI KIF23 MLPH POM121C WDR4 RPL21 AMZ2 STARD3NL CISD2 MRM2 NECTIN4 SRM LDB1 SMAP2 PPP6R2 DDB1 CTDSP2 TEX2 AKT1 MGAT5 USP22 USH1G KDM2A PHB2 GMCL1 MMS22L TNFRSF21 SUPT6H OARD1 ACVR1B GPR78 FGFR4 HADHA BTF3L4 CCNB2 DKC1 CDH1 QTRT1 RPL18A BUB1 NCOA4 CLPTM1L ABLIM1 MAZ HDAC7 PSMD3 FLVCR2 RPL27A RAD54L2 PPP4R1 NCOA3 SYNE3 FOXJ3 FRMD3 COQ8A TFDP1 DDX54 NACC1 RPL12 DYRK1A RCCD1 PEX11A ATP2A3 MAPK14 EGR3 GTPBP1 MYO1B AKT2 ADAM9 CRELD2 CLCC1 FANK1 CD300E HMGB2 BAG6 RAP2B DBN1 CACFD1 FAM219A WNT9A NSD2 PKP4 PIGS SIPA1L2 OTULIN RAPGEFL1 FBXW11 BCL7A DCAF6 RPSA TMEM178B SLC1A5 NOP56 ASCC3 RPL23 COPS7B ZNF692 CEBPZ CFAP43 EIF4E2 RPS2 NECAB1 ASAH2B HNRNPH1 RBMS1 PIP4K2A LZIC CEMIP2 UVSSA AACS TMEM50B SRGAP3 BRD9 LRCH4 MAX SNX11 UHMK1 EEF1G NDRG4 DAAM1 PCMTD2 BAZ2A EAF1 LASP1 TRIM33 CNBP ILRUN NCOA7 GPRC5A NCAPG2 GGNBP2 MGAT1 PSD4 KCTD11 AGRN ZGPAT MADD PDE7A HNRNPH3 GOSR2 SLC25A22 PDHX SIAH1 MED24 WHRN EIF4A2 ARSD SLC25A44 ZMAT2 NEDD8 UBTF STAT5B PSMA6 INKA2 MTURN YTHDC2 CDC50B KPNB1 RABGAP1 MLLT6 SHISA5 SHQ1 HSPG2 NOTCH2 MXD3 RANBP1 CASZ1 RASSF1 TAF1D NPRL3 GID4 KCTD10 PIK3C3 LDHA ZNF740 BLCAP CLASP1 LTBP1 PIK3R1 PTCH1 WDR37 F11R EPCAM BRMS1 PSMD6 TARDBP CLTCL1 ZNF316 NRF1 NOAZFP PCID2 ZNF331 SGPL1 RPL32 SHISA7 RAP2A ERH SAMD4A KIF13A YY1AP1 PTP4A2 MYO19 SPOP C1orf216 TAF1 KLHL23 LZTS2 SH3BP2 KLF6 ASPNAT RUBCN CDK6 RUNDC3B NDUFS2 OSBPL2 ASPSCR1 NSFL1C CRIP2 DIRAS1 STXBP2 TDP2 RPL10 SP1 MEF2D ZDHHC22 ADAMTS9 FKBP9 CSNK2A2 EIF4A1 LRFN4 ZDHHC18 HOMER2 FLI1 CSNK1E SYTL4 TBC1D13 SLC6A6 SH3YL1 ZBTB42 HNRNPR OAS3 GPR160 BHLHE40 CCAR1 PHKA1 AGPAT5 FAM53C RXYLT1 RDX WIPI1 YLPM1 ASAH2 RFX2 SMCO4 SRF TNS3 SULT1A3 ETFA AIF1L KANK2 DUSP22 CSKMT ARMC8 PLCXD1 TBC1D15 ZNF274 CRY2 CLN8 ATF5 WWP2 SYNGR2 PABPC4 DVL2 STK36 PKD2 DYNLL2 MICALL2 HSPD1 ELOF1 DCAF12 ATP6V0D1 HMCN1 ATP9A ADM TMEM116 CD164 PAK4 NPTXR SDF4 FHOD1 SLC35E1 ZNF346 TNK2 PLXNA4 SLC35B4 RAB15 PI4KB ZFPL1 CPLX2 KLHDC2 PTK2 BCAR1 LSM14A INSIG2 NACC2 DPY19L3 SLC30A3 CXXC5 LTBP4 EIF3B RSPRY1 AKIRIN1 RB1 AQP3 STX1B GGA2 GAK ECSIT CALM1 GOLGA7B MC1R CDK8 SPAG7 ARF3 GLRX5 CLN6 FASTKD1 BRF1 CCS REEP4 LONRF1 IL4R CRELD1 FXYD6 GUK1 ARMC10 EIF5 MAFK PTGES PAK6 SERINC2 NRCAM SREBF1 CYB561 GLUD1 SEC14L1 UBAP2L UNC5B ESRRA VPS51 GEMIN6 PRKX

Column: 13059_2022_2746_MOESM5_ESM.xlsx-DEXseq_TOT-geneSymbol
Caption: was performed by the topGO R package [60], using a BH-adjusted p-value threshold of 0.0**5**  Additional file 5: Table S4. RNA-seq. Exon-Based Analysis
Genes (39): CNNM1 HSPH1 STOML1 CEMIP2 THOC7 NSD2 ABCB8 IQGAP1 TOM1 TGFBRAP1 CUL3 DAG1 LSM14B HNRNPD GLG1 PAM ITPRIP TXNL1 SUPT20H FGD6 MYO5C PAPOLA HAGHL PTK7 C8orf88 CHD7 FAT1 NEO1 PRNP ANKZF1 BCLAF1 ACACA ESRP1 ARHGAP21 BBS9 CKS1B FAF2 SEC16A PSMA4
